Source: Rummagene, which extracts columns of genes from supplementary tables. Genes are given as human symbols even where the study used another organism, and not in the table's order.

Genes (7): AVPR1A, AVPR2, GATA4, LHCGR, MC2R, POMC, ZFPM2
Column: js-01-57-sd1.docx-1-Gene

Paper: PMC5677213
